Paper: PMC12061129
Gene lists read by software from the paper's tables and supplementary files (Rummagene). Names were converted to human gene symbols, whatever the organism studied; row order is not kept.

Column: pone.0323136.s001.pdf-0-PBMC_donor; pone.0323136.s009.xlsx-Fig_2-Unnamed_1; pone.0323136.s009.xlsx-Fig_3-Unnamed_2; pone.0323136.s009.xlsx-Fig_5B-Unnamed_1; pone.0323136.s009.xlsx-Fig_5C-Unnamed_1
Genes (5): C6 C3 C2 C5 C4A
